Paper: PMC6951414
Source: Rummagene, which extracts columns of genes from supplementary tables. Genes are given as human symbols even where the study used another organism, and not in the table's order.

Column: fnins-13-01360.nxml--Injury
Caption: stimulation site. Participants stopped taking AM for the 5 days preceding each experimental session. **Table 1**  Participant characteristics with respect to injury level, ASIA grade, cause of injury (T, trauma, Non-T, not trauma) and ageT4C5L1T11C6T3
Genes (6): C5, C6, CD2, CD4, CYRIB, SLC25A5
